Source: Rummagene, which extracts columns of genes from supplementary tables. Genes are given as human symbols even where the study used another organism, and not in the table's order.

Genes (16): RXRA YWHAB HSPA5 CDKN1A PTPN11 MCC NFKBIA CEBPB FOS STAT3 YWHAE GRB2 SNU13 RAD21 IKBKE CEBPA
Column: 41598_2017_Article_3462.nxml--Symbol
Caption: We used the **1**  Detailed information of the top 16 proteins by degree in CePPINGRB2IKBKEYWHAECDKN1AHSPA5MCCYWHABSTAT3RAD21FOSCEBPBRXRANFKBIACEBPAPTPN11NHP2L1

Paper: PMC5466626
